Paper: PMC5435710
Source: Rummagene, which extracts columns of genes from supplementary tables. Genes are given as human symbols even where the study used another organism, and not in the table's order.

Column: 41598_2017_2290_MOESM7_ESM.xls-Sheet1-Unnamed_1; 41598_2017_2290_MOESM9_ESM.xls-Sheet1-Unnamed_1
Caption: from GSE10072. We identified 76 potential DEGs from males (Fig. 4a and Supplementary Table **S7**)  Supplementary Table S7
Genes (52): HBA1, COL11A1, CLDN18, S100P, TEK, MARCO, CLEC3B, TGFBR3, SULF1, TCF21, ABCA8, TMEM100, GRK5, AGER, LEPR, SFTPC, VEGFD, COL10A1, HMGB3, MMP12, ADIRF, WIF1, MT1M, CLIC5, SPINK1, SFTPD, FAM107A, GREM1, FCN3, TOX3, CXCL13, CA4, SCGB1A1, CDH5, FHL1, CAV1, EDNRB, TNNC1, ADH1B, GPM6A, FMO2, SPP1, CAVIN2, LPL, FABP4, UPK3B, TOP2A, CD36, CYP4B1, HBB, MMP1, CAV2

Column: 41598_2017_2290_MOESM5_ESM.xls-Sheet1-Unnamed_1; 41598_2017_2290_MOESM3_ESM.xls-Sheet1-Unnamed_1
Caption: expressions from the same gene and expressions from unannotated genes, 223 DEGs (Supplementary Table **S5**)  Supplementary Table S5
Genes (216): CLEC3B, PCLAF, PDE5A, SFTPC, IL33R, CRABP2, GPC3, HS6ST2, ADRB1, CEACAM5, FAM107A, CA4, PECAM1, TMEM100, RRM2, TNNC1, HBB, SPTBN1, PTPRB, VIPR1, GPX2, ARHGAP6, ITGA8, RXFP1, CCNB1, ZNF385B, CDH5, NUF2, FILIP1, MT1M, COL11A1, EDNRB, GDF10, SEMA6A, KCNT2, PABPC1L, TGFBR3, EMP2, ARHGEF26, GCOM1, KCNK3, E2F8, KLF4, CEP55, NEK2, ADAMTS1, COL1A1, IL33, SACK1A, RTKN2, AGER, MMP1, TOP2A, LDB2, TEK, TOX3, SPOCK2, ACADL, ECRG4, ADAM12, WIF1, SYNPO2, CTHRC1, DLGAP5, MCEMP1, FCN3, CHRDL1, GCNT3, GREM1, GJB2, CAVIN2, KISS1R, SGCG, OGN, BTNL9, ADAMDEC1, NEBL, PPP1R14A, SSTR1, TCF21, INMT, CP, FMO2, VEPH1, COL6A6, ASPM, GKN2, HMMR, HBA1, CDH19, VEGFD, NTRK2, ANGPT1, ID4, ROBO4, TPSB2, BCHE, SCARA5, JAM2, SOSTDC1, LIN7A, FAM162B, PSAT1, GRK5, CALCRL, SCN7A, TOP6BL, COXFA4L3, LAMP3, KIF26B, SCG5, CYP4B1, ACVRL1, CDCA7, RAMP3, SLC44A5, STXBP6, GPIHBP1, FGFBP2, CAV2, CCBE1, CDO1, ADAMTS8, NCKAP5, FHL1, CXCL13, AGTR1, SPP1, SLC6A4, PBK, MMP12, MME, RNF182, CYP24A1, CD300LG, SFTPA1, LYVE1, SMAD6, FHL5, FOSB, MMRN2, HSD17B6, S100P, GRIA1, SLC7A11, ROBO2, ADIRF, SPINK1, CPB2, ADH1B, ZBTB16, MAMDC2, ANGPTL1, EMCN, CAV1, PDK4, SOX7, SUSD2, KL, GPM6B, DACH1, FOXF1, COL10A1, PPBP, AQP1, EPAS1, AFF3, FAT3, CLIC5, SEMA6D, DNAJC12, TPSAB1, PLAC9, C1QTNF7, MMRN1, FXYD1, THBD, TRHDE, FIBIN, CD36, HMGB3, LRRN3, MFAP4, PEBP4, ABCA8, LGSN, TBX3, ADAMTSL3, NMU, ANLN, IGSF10, MYH11, ALKAL2, GPX3, HHIP, AOC3, GPM6A, SERTM1, DNASE1L3, CFD, SCN4B, UPK3B, GHR, AGTR2, FGB, SGPP2, SEMA3G, NEGR1, CLDN18, SCGB1A1, FABP4, FGFR4, AQP4, SLC14A1, STX11, IGF2BP3

Column: 41598_2017_2290_MOESM10_ESM.xls-Sheet1-Unnamed_1; 41598_2017_2290_MOESM8_ESM.xls-Sheet1-Unnamed_1
Caption: expressions from unannotated genes, 52 DEGs (Supplementary Table S9) and 65 DEGs (Supplementary Table **S10**)  Supplementary Table S10
Genes (65): WIF1, HBA1, FABP4, TNNC1, CLDN18, RGCC, AQP4, CDH5, CD36, ABCA8, GPM6A, CA4, GPM6B, CEACAM5, TEK, LPL, COL11A1, GREM1, CLEC3B, TOX3, SPINK1, SCGB1A1, SOSTDC1, MT1M, SFTPC, DLC1, TMEM100, UPK3B, LDB2, ADH1B, PDZD2, FAM107A, SPP1, CXCL2, TOP2A, LEPR, SFTPD, MMP1, CXCL14, FMO2, EDNRB, GRK5, TGFBR3, CYP4B1, TCF21, ZBTB16, FOSB, KLF4, AGER, COL10A1, CLIC5, CAV2, FCN3, ANOS1, FHL1, HBB, DUOX1, ADIRF, CP, PGC, MARCO, CAV1, VEGFD, CPB2, COL1A1

Column: 41598_2017_Article_2290.nxml--Gene_Symbol
Caption: in GCBI to study the DEGs between lung adenocarcinoma and normal lung tissues from GSE1007**2**  Top 10 hub genes in the gene co-expression network of the DEGs that eliminated gender differences for GSE10072TCF21GRK5CLEC3BTEKFAM107AAGERCA4FIGFCDH5ABCA8
Genes (10): FAM107A, CDH5, CLEC3B, VEGFD, AGER, TCF21, TEK, CA4, GRK5, ABCA8

Column: 41598_2017_2290_MOESM6_ESM.xls-Sheet1-Unnamed_1; 41598_2017_2290_MOESM4_ESM.xls-Sheet1-Unnamed_1
Caption: expressions from unannotated genes, 223 DEGs (Supplementary Table S5) and 330 DEGs (Supplementary Table **S6**)  Supplementary Table S6
Genes (316): LIFR, PALM2AKAP2, CX3CR1, PIP5K1B, TGFBR3, SACK1A, TBX3, ABCA8, BCHE, TMPRSS4, UPK3B, ART4, RAMP3, SCGB1A1, ITIH5, ABCC3, BDNF, SEMA6A, MS4A1, KCNK3, SLC7A11, GCOM1, HYAL1, FAM162B, TMEM100, IGF2BP3, SCN7A, RHOJ, FGF2, BIRC5, COL11A1, RGCC, INMT, TOP2A, CYYR1, CTHRC1, MMRN2, ADGRL2, SERTM1, IGSF10, GPM6B, IL33R, UBE2C, MFAP4, CD300LG, C7, CDH5, CP, HIGD1B, CLIC5, FRMD3, TIE1, ADAMDEC1, GPM6A, ADH1B, LAMP3, GHR, RRM2, BUB1B, GOLM1, TMEM178A, GPC3, ST6GALNAC5, TPX2, PREX2, CDKN3, GPX3, GJB2, FHL5, ERG, TBX2, PPBP, CA4, HOXA5, SGCG, PPP1R14A, MEOX2, CFD, ADRB1, FAM107A, WIF1, SMAD6, MELK, TPSB2, GDF10, ABI3BP, SCARA5, COX7A1, NEGR1, TCEAL2, LIN7A, EML1, C2CD4A, ANKRD29, SLC44A5, SIX1, SOX7, RECK, VMP1, CCBE1, SLC6A4, SLC14A1, FOXF1, FGFBP2, ECSCR, KISS1R, CPB2, MMP1, ACVRL1, GPX2, SEMA3G, KCNT2, HBA1, DACH1, CENPA, MYCT1, WFDC1, CLDN5, GCNT3, RERG, FILIP1, CENPF, ANOS1, CD36, ID4, GUCY1A2, PALMD, KL, HMGB3, ACTG2, MT1M, SEMA5A, CHRDL1, GIMAP8, JCAD, FAT3, COXFA4L3, MME, PBK, RSPO2, NRN1, DUOX1, ANGPT1, PDK4, SFTPA1, VEPH1, MAMDC2, CA2, ESAM, HBB, NUF2, STX11, CEACAM5, TTK, RBMS3, NTRK2, PCP4, AGTR2, TPPP3, TEK, TPSAB1, HS6ST2, NCKAP5, FOSB, S100P, CDO1, SPOCK2, UHRF1, AQP4, SGPP2, CD93, CDCA7, FAM13C, IRX1, SCN4B, PECAM1, FABP4, ZNF385B, SOSTDC1, CYP4B1, VEGFD, GRIA1, FGFR4, LRRK2, ZBED2, THBD, EMCN, PDZD2, OGN, LPL, BTNL9, NEBL, FMO3, VGLL3, FBLN1, CLEC3B, SPP1, ADIRF, GKN2, SLIT2, LRRN3, GINS1, DNAJC12, AFF3, GRK5, TRHDE, ASPM, RNF182, CAVIN1, NMU, LGSN, THRB, RTKN2, PTN, SUSD2, MCEMP1, TOP6BL, EMP2, LDB2, CDH19, DKK2, ARHGAP6, GREM1, MYH11, ALKAL2, CRYAB, HHIP, FMO2, CXCL13, DLGAP5, AGTR1, ANLN, FIBIN, CCN5, SYNPO2, HORMAD1, CAVIN2, FCN3, SEMA6D, EZH2, PSAT1, PHLDA2, GPIHBP1, IL33, ZBTB16, RXFP1, KANK3, TSPAN7, AOC3, AQP1, CLDN18, MMP12, CRABP2, FEZ1, SSTR1, PEBP4, PDE5A, CAV2, TAL1, TCF21, SPTBN1, PCLAF, TMEM47, PLAC9, ANGPTL1, TNNC1, ECRG4, COL1A1, FHL1, ACADL, PABPC1L, PLA2G1B, ARHGEF26, C1QTNF7, RAMP2, EDNRB, FDCSP, NPNT, VWF, ADRB2, COL10A1, VIPR1, PGM5, AKR1B10, SPINK1, AGER, CALCRL, ADAMTS8, CCDC85A, FXYD1, CEP55, PTPRB, COL6A6, SFTPD, C14orf132, LYVE1, STXBP6, MSRB3, S1PR1, CAV1, ITGA8, NCALD, LEPR, PELO, ADAMTSL3, ROBO2, NEK2, MMRN1, DNASE1L3, GNG11, RGS17, JAM2, SFTPC, ROBO4, HMMR, E2F8
